Paper: PMC10641969
Gene lists read by software from the paper's tables and supplementary files (Rummagene). Names were converted to human gene symbols, whatever the organism studied; row order is not kept.

Column: 13578_2023_Article_1166.nxml--Cell_line
Caption: Following the analysis, we did not identify differentially expressed exo-miRNAs between the paired clones, **1**  Exosome miRNAs in OPBG-DIPG002 and OPBG-GBM002 single-cell-derived clonesCRKLMNX1[37]–MAPK8NTRK2[45]
Genes (19): MNX1, GLI3, FUBP1, TUBB2A, TBX20, PEX5, PAFAH1B1, PDS5A, AMOTL2, TUBB2B, FN1, RAC1, NDE1, PTPRZ1, FLNA, NTRK2, DDIT4, NR2F2, VEGFA

Column: 13578_2023_Article_1166.nxml--Single-cell-derived_clone
Genes (15): PEX5, FN1, CTNNB1, NR2F2, NTRK2, MNX1, TBX20, TUBB2B, FLNA, RAC1, TUBB2A, FOXG1, GLI3, DDIT4, PAFAH1B1

Column: 13578_2023_1166_MOESM2_ESM.xlsx-Signature_DIPG_2B4-initial_alias; 13578_2023_1166_MOESM2_ESM.xlsx-Signature_DIPG_2B4-name
Caption: Then, we looked at the genomic and transcriptomic profiles of both OPBG-DIPG00**2**  Additional file 2: Gene signatures associated with OPBG-DIPG002 2B4 derived-clone and OPBGGBM0025E2 derived-clone
Genes (21): TMEM132D, LAMA1, HAP1, CHI3L1, GPAT2, DNAH9, RCAN2, CACNA1E, SYT6, IL4R, STX3, MAGEC2, PSMD5, COBL, SLC44A5, AK5, SPOCD1, SCUBE2, GABRA2, SACK1G, CLDN10

Column: 13578_2023_1166_MOESM2_ESM.xlsx-Signature_GBM_5E2-initial_alias; 13578_2023_1166_MOESM2_ESM.xlsx-Signature_GBM_5E2-name
Caption: Then, we looked at the genomic and transcriptomic profiles of both OPBG-DIPG00**2**  Additional file 2: Gene signatures associated with OPBG-DIPG002 2B4 derived-clone and OPBGGBM0025E2 derived-clone
Genes (55): MAPT, SARDH, RUNX3, MMP9, KCNK3, KCNJ15, SYT17, COL26A1, NHSL2, ADGRG6, LCN2, CDH5, KIF1A, PCDH7, TMEM178A, KCNJ6, NRXN3, PRKX, ADRA1D, CD248, TENM1, DLL4, SERPINF1, OLFM1, PI15, IRS4, EDN1, ASPNAT, TMEM26, CPPED1, ATCAY, CELF2, ITGA9, DIAPH2, HECW1, RNF144B, RIMS4, CENPV, ZNF536, CRISPLD1, GRIK5, TRHDE, CRTAC1, ATP6V1C2, TAFA2, TMEM98, LAMP5, PLLP, GDA, PCDH19, NEFL, COL25A1, FOXS1, TMPRSS2, UNC80
